Source: Rummagene, which extracts columns of genes from supplementary tables. Genes are given as human symbols even where the study used another organism, and not in the table's order.

Genes (5): GAPDH CXCL8 TRIM52 MMP9 BCL2
Column: 41419_2018_881_MOESM1_ESM.docx-0-Gene
Caption: The primer information of qPCR experiments

Paper: PMC6125490
